Paper: PMC13581985 (part 3 of 3)
Gene lists read by software from the paper's tables and supplementary files (Rummagene). Names were converted to human gene symbols, whatever the organism studied; row order is not kept.

Column: mmc4.xlsx-Sheet_4_RPE1_GO_CC_enrichment-Unnamed_16
Genes (25): CALM2, CASP14, CEP170, CHTOP, CLTC, DHX9, ENO1, FAAP24, FHL2, FLG, HNRNPK, PKP1, RBMS2, RBMX, REEP3, RPL10A, RPL13A, RPL18, RPL4, RPL5, RPL7A, RPS4Y2, RPS6, S100A7, SERPINB12

Column: mmc4.xlsx-Sheet_4_RPE1_GO_CC_enrichment-Unnamed_17
Genes (19): ALDOA, CAPZB, CAV1, DYNLL1, EMD, FANCB, FLG, HNRNPA3, LIMD1, RPL10A, RPL13A, RPL31, RPL36, RPL5, RPL7A, RPL8, S100A8, SACK1D, YBX1

Column: mmc4.xlsx-Sheet_4_RPE1_GO_CC_enrichment-Unnamed_18
Genes (19): HNRNPF, HNRNPK, HNRNPR, JUP, KIF20B, KPNB1, NUMA1, PKP1, RPL10A, RPL31, RPL6, RPL7, RPL7A, RPS6, S100A9, SLC2A1, TPM2, UBA52, YBX1

Column: mmc4.xlsx-Sheet_4_RPE1_GO_CC_enrichment-Unnamed_19
Genes (17): ALDOA, ALYREF, CALM1, CALM3, ENO1, HNRNPK, HSP90AB1, MAP7D1, RPL10A, RPL3, RPL32, RPL6, RPS6, RPS9, TOP2B, UBA52, ZNF207

Column: mmc4.xlsx-Sheet_4_RPE1_GO_CC_enrichment-Unnamed_20
Genes (18): ALDOA, CALM2, CSNK1D, DDX1, DYNLL1, HNRNPA3, HNRNPC, JUP, LIMD1, MAP1B, RPL10, RPL13A, RPL30, RPL6, RPS6, RPS9, RRBP1, TGM2

Column: mmc4.xlsx-Sheet_4_RPE1_GO_CC_enrichment-Unnamed_21
Genes (17): ACTN1, DDX1, HNRNPF, KIF2A, NPM1, NUMA1, PRPF8, RPL10, RPL13A, RPL18, RPL32, RPS6, RPS8, S100A7, SQSTM1, TPM2, TPX2

Column: mmc4.xlsx-Sheet_4_RPE1_GO_CC_enrichment-Unnamed_22
Genes (16): ALYREF, CALM1, CNN2, HMMR, KIFC1, KRT78, RPL10L, RPL30, RPL31, RPL32, RPL36, RPL5, RPL6, RPS8, RPS9, SQSTM1

Column: mmc4.xlsx-Sheet_4_RPE1_GO_CC_enrichment-Unnamed_23
Genes (15): ALDOA, CALM2, CENPS, CEP170B, RBMXL1, RPL13A, RPL30, RPL31, RPL6, RPL7A, RPLP0, RPLP2, SF3B3, UBA52, ZNF207

Column: mmc4.xlsx-Sheet_4_RPE1_GO_CC_enrichment-Unnamed_24
Genes (13): EEF2, HNRNPC, NUCLEOLIN, RACGAP1, RAE1, RPL10A, RPL18, RPL6, RPLP0, RPLP2, RPS8, UBA52, UPF1

Column: mmc4.xlsx-Sheet_4_RPE1_GO_CC_enrichment-Unnamed_25
Genes (13): CSNK1D, DNM1L, HNRNPK, KLHL22, LIG4, PRPF8, RPL10, RPL18, RPL31, RPL4, RPL6, RPLP0, UPF1

Column: mmc4.xlsx-Sheet_4_RPE1_GO_CC_enrichment-Unnamed_26
Genes (12): CLTC, KIF2A, LIG4, PRKDC, RPL10, RPL17, RPLP0, RPS24, RPS9, SYNM, UBA52, UPF1

Column: mmc4.xlsx-Sheet_4_RPE1_GO_CC_enrichment-Unnamed_27
Genes (10): CALM1, CAPRIN1, KIFC1, NUP98, RPL13A, RPL17, RPL32, RPL36, RPL6, RPS24

Column: mmc4.xlsx-Sheet_4_RPE1_GO_CC_enrichment-Unnamed_28
Genes (9): CALM2, JUP, NUCLEOLIN, PRRC2C, RACGAP1, RPL10, RPL30, RPL32, RPL36

Column: mmc4.xlsx-Sheet_4_RPE1_GO_CC_enrichment-Unnamed_29
Genes (7): ACTN1, CLTCL1, FXR1, HNRNPM, RPL30, RPLP2, RPS24

Column: mmc4.xlsx-Sheet_4_RPE1_GO_CC_enrichment-Unnamed_30
Genes (7): CLTC, RPL18, RPL32, RPLP2, RPS8, SF3B1, TPM1

Column: mmc4.xlsx-Sheet_4_RPE1_GO_CC_enrichment-Unnamed_31
Genes (7): RPL18, RPL30, RPL31, RPL7, RPLP0, SACK1D, VCP

Column: mmc4.xlsx-Sheet_4_RPE1_GO_CC_enrichment-Unnamed_32
Genes (7): CALM1, CEP170, FHL2, HNRNPA1, RPL17, RPLP0, RPLP2

Column: mmc4.xlsx-Sheet_4_RPE1_GO_CC_enrichment-Unnamed_33
Genes (7): CALM2, DHX9, RPL17, RPL18, RPL3, RPL36, RPL6

Column: mmc4.xlsx-Sheet_4_RPE1_GO_CC_enrichment-Unnamed_34
Genes (6): CHTOP, HNRNPA2B1, RPL30, RPL36, RPLP0, RPS15

Column: mmc4.xlsx-Sheet_4_RPE1_GO_CC_enrichment-Unnamed_35
Genes (6): FLG, HNRNPA1L2, RPL17, RPLP2, RPS15, RPS5

Column: mmc4.xlsx-Sheet_4_RPE1_GO_CC_enrichment-Unnamed_36
Genes (6): BUB3, FXR1, RPL18, RPL36, RPS4Y2, RPS5

Column: mmc4.xlsx-Sheet_4_RPE1_GO_CC_enrichment-Unnamed_37
Genes (5): ILF2, PDE4DIP, RPLP0, RPS15, RPS4Y2

Column: mmc5.xlsx-Sheet_1_BioID_dataset-Symbol
Genes (342): ACACB, ACBD3, ACTC1, ADAR, ADNP, ADRM1, ADSL, ADSS2, AFDN, AGAP3, AGFG1, AHCY, AHNAK, ALMS1, ANKHD1, ANKRD17, ARCN1, ARFGAP1, ARID3B, ATP5F1A, ATP6V1A, ATXN2L, BCLAF1, BPNT1, BRCA1, BRCA2, BRIP1, CAD, CADPS, CAPZB, CBS, CCAR2, CCT2, CCT3, CCT4, CCT5, CCT7, CCT8, CD2AP, CDSN, CEP170, CEP97, CHD4, CHERP, CIAPIN1, CKAP5, CLINT1, CLNS1A, CLTC, CNN3, COIL, COPG2, CORO1B, CPPED1, CRK, CRKL, CSDE1, CSRP2, CSTPP1, CTPS1, CTTN, CUX1, CYB5R3, CYLD, DBN1, DCP1A, DCP1B, DDX20, DDX3X, DDX46, DDX5, DHX15, DHX9, DICER1, DLG5, DNAJC7, DNMBP, DSC1, DSG1, DSP, DUT, DVL2, DVL3, DYNC1H1, ECD, EEF1A1, EEF1G, EEF2, EFHD2, EIF2S3, EIF4A1, EIF4A3, EIF4B, EIF4G1, EIF4G3, EIF5, ELAVL1, ELF2, ENTR1, EPB41, EPB41L2, EPB41L3, EPRS1, EPS15, EPS15L1, EXOC4, EXOSC10, FAAP20, FANCA, FANCG, FANCM, FASN, FHL1, FLNA, FLNB, FN3KRP, G6PD, GART, GATAD2B, GCN1, GEMIN5, GGA2, GGCT, GIGYF2, GNB1L, GPATCH1, GSPT1, HAUS6, HCFC1, HDLBP, HLCS, HMGCL, HNRNPA2B1, HNRNPA3, HNRNPF, HNRNPK, HNRNPL, HNRNPLL, HNRNPM, HNRNPU, HOXA10, HSP90AB1, HSP90B1, HSPA1A, HSPA6, HSPA8, HSPD1, HSPH1, IGF2BP1, IRS4, IVNS1ABP, JMJD1C, JUP, KDM3B, KEAP1, KHSRP, KIAA1671, KIF4A, KIF5B, KLK11, KNL1, KPNA1, KPNB1, KRT18, LARP1, LYPLAL1, MAP1B, MAP4, MAT2A, MATR3, MAVS, MCM9, MCMBP, MKI67, MLST8, MRE11, MRTFB, MTR, NACA, NASP, NCAPH, NCCRP1, NCOR1, NDRG1, NONO, NPM3, NRDC, NSFL1C, NSUN2, NUCKS1, NUMA1, NUP153, NUP155, NUP214, NUP50, NUP88, OGT, PAIP1, PALLD, PARP1, PCBP2, PCDHB2, PCM1, PCNT, PDCD2L, PDLIM5, PFAS, PHGDH, PIGR, PIH1D1, PITHD1, PITRM1, PKM, PLS3, PM20D2, PML, POLDIP3, PPA2, PPP2R1A, PPP2R2A, PPP4R3A, PRKDC, PRMT1, PRPF3, PRPS1, PRSS3, PSMC5, PTBP1, PTPN11, PUF60, RACK1, RAE1, RAN, RANBP2, RANBP3, RANGAP1, RARS1, RBBP4, RBM11, RBM26, RBPJ, RCC2, RGPD3, RPAP3, RPL11, RPL13, RPL14, RPL18, RPL18A, RPL3, RPL4, RPL8, RPS3, RPS6, RTF2, RUVBL1, S100A8, SAP30BP, SBNO1, SCML2, SEC16A, SEC23B, SEC24B, SERBP1, SERPINB6, SF1, SF3A1, SF3B1, SHROOM3, SIN3B, SLC25A3, SLC25A5, SMAP1, SMG7, SNAP29, SNX1, SPAG5, SPART, SPEN, SQSTM1, STAT3, STAU1, STEEP1, STIP1, STRAP, SUGT1, SUMO2, TAGLN2, TARDBP, TASOR, TBCB, TCOF1, TCP1, TEX2, TFIP11, TGM1, THOC3, TIPRL, TLN1, TMEM263, TMPO, TNRC6A, TOX4, TP53BP1, TPR, TRIM25, TRIM28, TTC1, TTLL12, TUBA1A, TUBB, TUBB4B, TUBB6, TUFM, TXNDC5, TXNL1, UBAP2, UBAP2L, UBB, UBXN7, USP10, USP14, VCPIP1, VDAC2, VIM, VSIG10L2, WASHC2C, WDR62, WDR70, WRAP73, WWOX, XRN1, XRN2, YTHDF2, ZBTB33, ZC3H11A, ZC3H14, ZC3HAV1, ZFR, ZNF207, ZNF281, ZNF318

Column: mmc5.xlsx-Sheet2_BioID_1_5_KEGG_GOBP_GOCC-matching_proteins_in_your_network_labels
Genes (51): BRIP1, CEP97, COIL, CRK, CTTN, DCP1B, DHX9, DVL2, DYNC1H1, EIF4A1, EIF5, EPB41, FANCM, GATAD2B, GEMIN5, GPATCH1, HNRNPM, IGF2BP1, KIF5B, KPNB1, LARP1, MAP1B, NCAPH, NCOR1, NONO, NUCKS1, NUP155, PCM1, PIH1D1, PML, RANBP2, RANBP3, RARS1, RPAP3, RPL18A, RPS3, RTF2, SEC16A, SF3A1, SNAP29, SPAG5, STAT3, TBCB, TNRC6A, TPR, TRIM28, TTLL12, USP14, XRN1, ZC3H14, ZC3HAV1

Column: mmc5.xlsx-Sheet2_BioID_1_5_KEGG_GOBP_GOCC-Unnamed_7
Genes (69): ADAR, ARCN1, ATXN2L, BRCA1, BRCA2, BRIP1, CCT8, CEP97, COIL, CRK, CRKL, DCP1A, DCP1B, DDX20, DHX9, DYNC1H1, EIF4A1, EIF4G1, EIF4G3, EIF5, EPB41L2, EPS15, EXOC4, EXOSC10, FANCG, FANCM, FASN, FLNA, GEMIN5, HCFC1, HNRNPA2B1, IGF2BP1, KIF5B, KRT18, LARP1, MAP1B, MCM9, MRE11, NASP, NCAPH, NCOR1, NONO, NUMA1, NUP153, NUP155, NUP214, PIH1D1, PML, PRKDC, PRPF3, RANBP2, RANGAP1, RBBP4, RPL18A, RPL4, RPS3, RUVBL1, SF3A1, SPAG5, STAT3, STAU1, TASOR, TEX2, TNRC6A, TPR, TRIM28, TTLL12, XRN1, ZC3H14

Column: mmc5.xlsx-Sheet2_BioID_1_5_KEGG_GOBP_GOCC-Unnamed_8
Genes (78): ADAR, BRIP1, CCAR2, CCT8, CD2AP, CHD4, COIL, CRK, CRKL, CSDE1, CTTN, CYLD, DBN1, DCP1B, DDX3X, DHX9, DICER1, DYNC1H1, EIF4A1, EIF4A3, EIF4B, EXOC4, EXOSC10, FANCA, FANCG, FANCM, GATAD2B, GCN1, GIGYF2, HAUS6, HNRNPM, HNRNPU, IGF2BP1, KDM3B, KIF5B, KPNB1, LARP1, MAP1B, MCM9, MRE11, NONO, NPM3, NUCKS1, NUMA1, NUP153, NUP155, NUP214, PCM1, PML, PRKDC, PRPF3, PSMC5, RAN, RANBP2, RANBP3, RARS1, RBBP4, RPL18, RPL18A, RPL3, RPL4, RPS3, RUVBL1, SF3B1, SMG7, SPAG5, SQSTM1, STAT3, STAU1, STRAP, TBCB, TNRC6A, TPR, TRIM28, UBAP2L, XRN1, YTHDF2, ZC3H14

Column: mmc5.xlsx-Sheet2_BioID_1_5_KEGG_GOBP_GOCC-Unnamed_9
Genes (92): ADAR, ANKRD17, BCLAF1, BRCA1, BRCA2, CCAR2, CCT8, CD2AP, CEP97, CKAP5, COIL, CRKL, CSDE1, CTTN, CUX1, DCP1B, DDX20, DDX3X, DHX9, DICER1, DNMBP, DYNC1H1, EIF4A1, EIF4G1, ENTR1, EXOSC10, FAAP20, FANCG, FLNA, GATAD2B, GEMIN5, GIGYF2, HNRNPA2B1, HNRNPK, HNRNPM, HNRNPU, IGF2BP1, KEAP1, KIF4A, KIF5B, KPNB1, LARP1, MAP1B, MAP4, MCM9, MKI67, MRE11, NASP, NCOR1, NONO, NPM3, NUCKS1, NUMA1, NUP50, PCM1, PIH1D1, PML, PRKDC, PRPF3, PSMC5, PUF60, RAN, RANBP2, RANBP3, RANGAP1, RBBP4, RPL11, RPL14, RPL3, RPL4, RPS3, RPS6, RUVBL1, SCML2, SF1, SF3B1, SIN3B, SMG7, SPAG5, SQSTM1, STAT3, STAU1, TASOR, TMPO, TPR, TUBB, USP14, VDAC2, WDR62, XRN1, YTHDF2, ZC3H14

Column: mmc5.xlsx-Sheet2_BioID_1_5_KEGG_GOBP_GOCC-Unnamed_10
Genes (84): ADAR, AGFG1, ANKRD17, BCLAF1, BRCA1, BRCA2, BRIP1, CCAR2, CCT8, CHD4, CKAP5, CORO1B, CSDE1, CUX1, DCP1A, DCP1B, DDX20, DDX3X, DHX15, DHX9, DICER1, DVL3, DYNC1H1, EIF4G1, EIF4G3, EPB41, EPS15, EXOSC10, FANCA, FLNA, GATAD2B, GEMIN5, HCFC1, HNRNPA2B1, HNRNPK, HNRNPM, HNRNPU, IGF2BP1, KIF4A, KIF5B, KNL1, KPNB1, KRT18, LARP1, MAP4, MCM9, MRE11, NUMA1, NUP214, NUP50, PCM1, PIH1D1, PML, POLDIP3, PRKDC, PRPF3, PSMC5, RAN, RANBP2, RANGAP1, RBBP4, RPL14, RPL18, RPL3, RPL4, RPS3, RPS6, RUVBL1, SF1, SF3B1, SPAG5, STAT3, STAU1, STRAP, SUMO2, TASOR, TIPRL, TNRC6A, TPR, TRIM28, TUBB, WWOX, XRN1, YTHDF2

Column: mmc5.xlsx-Sheet2_BioID_1_5_KEGG_GOBP_GOCC-Unnamed_11
Genes (83): ADAR, AGFG1, ATXN2L, BRCA1, BRCA2, BRIP1, CCAR2, CCT8, CEP97, CKAP5, CORO1B, CYLD, DBN1, DCP1A, DCP1B, DDX3X, DHX15, DHX9, DICER1, DLG5, DVL3, EIF4A1, EIF4A3, EIF4B, EIF4G1, FAAP20, FANCM, FLNA, GEMIN5, GIGYF2, HDLBP, HNRNPA2B1, HNRNPK, HNRNPM, HNRNPU, IGF2BP1, KEAP1, KIF4A, KIF5B, KPNB1, LARP1, MAP1B, MAP4, MRE11, NCOR1, NONO, NSFL1C, NUCKS1, NUMA1, NUP214, NUP50, PCM1, PIH1D1, PML, POLDIP3, PRKDC, RAN, RANBP2, RANBP3, RANGAP1, RBBP4, RBM11, RPL11, RPL14, RPL18, RPL3, RPS3, RUVBL1, SIN3B, SLC25A5, SPAG5, SQSTM1, STAU1, STRAP, TASOR, TCOF1, TIPRL, TPR, TUBB, UBB, VCPIP1, WASHC2C, YTHDF2

Column: mmc5.xlsx-Sheet2_BioID_1_5_KEGG_GOBP_GOCC-Unnamed_12
Genes (70): ADAR, ADNP, AFDN, BCLAF1, BRCA1, BRCA2, CHD4, CKAP5, COPG2, CSDE1, DCP1A, DCP1B, DDX3X, DDX46, DHX9, DICER1, DYNC1H1, EIF4G1, EPB41, EPB41L3, EXOSC10, FANCM, FLNA, GCN1, GEMIN5, GIGYF2, HNRNPA2B1, HNRNPU, IGF2BP1, JMJD1C, KEAP1, KIF4A, KNL1, KPNB1, LARP1, MAP1B, MCM9, MRE11, NSFL1C, NUMA1, NUP153, NUP214, NUP50, PCM1, PML, PRKDC, PRPF3, PUF60, RAN, RPL11, RPL18, RPS3, RPS6, RUVBL1, SEC16A, SF1, SF3B1, SMG7, SPART, STAT3, STAU1, TASOR, TFIP11, TPR, TUBB, VCPIP1, VDAC2, WASHC2C, WDR62, YTHDF2

Column: mmc5.xlsx-Sheet2_BioID_1_5_KEGG_GOBP_GOCC-Unnamed_13
Genes (76): ADAR, AGFG1, BCLAF1, BRCA1, CCAR2, CD2AP, CEP97, CHD4, CKAP5, COPG2, CSDE1, CTTN, CYLD, DCP1A, DCP1B, DDX3X, DHX9, DVL3, DYNC1H1, EIF4A1, EIF4A3, EIF4G1, ENTR1, EPB41, FANCM, FLNA, GATAD2B, GCN1, GEMIN5, HAUS6, HNRNPA2B1, HNRNPK, HNRNPM, HNRNPU, IGF2BP1, KIF5B, KNL1, MAP4, MATR3, MCM9, NCOR1, NDRG1, NSFL1C, NUCKS1, NUMA1, NUP153, NUP214, NUP88, PCM1, PRKDC, PRPF3, PUF60, RAN, RANGAP1, RBBP4, RGPD3, RPL11, RPL14, RPL4, RPS6, RUVBL1, SEC16A, SPAG5, SPEN, STAU1, TASOR, TFIP11, TNRC6A, TPR, TUBB, UBAP2L, UBB, VIM, WASHC2C, WDR62, YTHDF2

Column: mmc5.xlsx-Sheet2_BioID_1_5_KEGG_GOBP_GOCC-Unnamed_14
Genes (63): ADAR, AGFG1, ATXN2L, BRCA1, BRCA2, CCAR2, CD2AP, CEP170, CHD4, CHERP, CKAP5, CRKL, CSDE1, CTTN, CYLD, DBN1, DDX3X, DHX9, DYNC1H1, EIF4A1, EIF4A3, EIF4B, EIF4G1, ENTR1, EPB41, FLNA, GCN1, GIGYF2, HAUS6, HNRNPK, HNRNPU, IGF2BP1, KIF4A, KPNB1, LARP1, MATR3, MRE11, NCOR1, NSFL1C, NUMA1, NUP153, NUP214, NUP50, POLDIP3, PRKDC, RAN, RBBP4, RPL11, RPL14, RPL18, RPL4, RPS3, RUVBL1, SEC16A, SF3B1, SLC25A5, SPAG5, TASOR, TPR, TUBA1A, TUBB, VIM, ZC3H11A

Column: mmc5.xlsx-Sheet2_BioID_1_5_KEGG_GOBP_GOCC-Unnamed_15
Genes (61): ADAR, AGFG1, ALMS1, ANKRD17, BRCA1, BRCA2, CEP170, CKAP5, CUX1, CYLD, DCP1A, DDX20, DDX3X, DHX15, DHX9, DYNC1H1, EIF4A3, EIF4G1, ENTR1, FLNA, GCN1, HAUS6, HCFC1, HNRNPA2B1, HNRNPM, HNRNPU, KIF4A, KNL1, KPNB1, MAP4, MRE11, NONO, NSFL1C, NUMA1, NUP153, NUP88, PCM1, POLDIP3, PRKDC, PRPF3, RANBP3, RANGAP1, RBM11, RPL11, RPL18, RPL3, RPS6, RUVBL1, SEC16A, SF1, SF3B1, SLC25A5, SQSTM1, TASOR, TFIP11, TPR, UBB, USP10, WDR62, YTHDF2, ZNF281

Column: mmc5.xlsx-Sheet2_BioID_1_5_KEGG_GOBP_GOCC-Unnamed_16
Genes (60): ADAR, ADNP, AGFG1, ANKRD17, ATXN2L, BRCA1, BRCA2, CD2AP, CKAP5, CSDE1, CSTPP1, CTTN, DDX3X, DHX9, DICER1, DYNC1H1, EIF4A3, EIF4G3, ENTR1, EXOSC10, FANCA, FLNA, HAUS6, HNRNPA2B1, HNRNPK, HNRNPM, HNRNPU, KNL1, LARP1, MRE11, NUCKS1, NUMA1, NUP153, NUP50, POLDIP3, PRKDC, PRPF3, RAN, RANGAP1, RGPD3, RPL11, RPL18, RPS3, RPS6, SF3B1, SLC25A5, SMG7, SPAG5, SQSTM1, STAU1, TASOR, TFIP11, TNRC6A, TPR, TUBB, VCPIP1, VIM, WDR62, YTHDF2, ZC3H11A

Column: mmc5.xlsx-Sheet2_BioID_1_5_KEGG_GOBP_GOCC-Unnamed_17
Genes (54): ADAR, AGFG1, ALMS1, ANKRD17, ATP5F1A, ATXN2L, BCLAF1, BRCA1, BRCA2, CD2AP, COPG2, CRKL, DBN1, DCP1A, DDX20, DDX3X, DDX46, DHX15, DHX9, DLG5, DYNC1H1, EIF4A3, EIF4B, FANCG, HAUS6, HCFC1, HNRNPM, HNRNPU, KIF4A, MAP4, MATR3, MCM9, NRDC, NUMA1, NUP153, NUP50, PCM1, POLDIP3, RAN, RANBP2, RANBP3, RANGAP1, RBM11, RPL11, RPL14, RUVBL1, SF1, SF3B1, SMG7, SPAG5, SQSTM1, TASOR, TPR, TUBB

Column: mmc5.xlsx-Sheet2_BioID_1_5_KEGG_GOBP_GOCC-Unnamed_18
Genes (54): ADAR, BRCA2, CCAR2, CEP170, CKAP5, CORO1B, CSDE1, CTTN, DDX20, DDX3X, DDX46, DHX15, DHX9, DYNC1H1, EIF4G3, ENTR1, GEMIN5, GIGYF2, HAUS6, HNRNPA2B1, HNRNPM, HNRNPU, KNL1, LARP1, MAP4, MRE11, NPM3, NSFL1C, NUMA1, NUP153, NUP214, NUP50, NUP88, POLDIP3, RAN, RANGAP1, RGPD3, RPL11, RPL3, RUVBL1, SF1, SMG7, STRAP, TASOR, TFIP11, TIPRL, TNRC6A, TPR, TUBA1A, TUBB, UBB, WASHC2C, WDR62, WWOX

Column: mmc5.xlsx-Sheet2_BioID_1_5_KEGG_GOBP_GOCC-Unnamed_19
Genes (45): AGFG1, BCLAF1, CD2AP, CEP97, CHD4, CKAP5, CYLD, DDX20, DDX3X, DHX15, DHX9, DYNC1H1, EIF4A3, EIF4B, EXOSC10, FANCA, FLNA, GIGYF2, HAUS6, HNRNPA2B1, HNRNPK, HNRNPU, KPNB1, KRT18, MKI67, NUMA1, NUP153, NUP214, NUP88, PCM1, PRKDC, PUF60, RAN, RANGAP1, SF1, SF3B1, SLC25A5, SMG7, SPAG5, STRAP, TASOR, TCOF1, TPR, UBAP2L, UBB

Column: mmc5.xlsx-Sheet2_BioID_1_5_KEGG_GOBP_GOCC-Unnamed_20
Genes (45): BCLAF1, BRCA1, BRCA2, CD2AP, CKAP5, CTTN, DDX3X, DDX46, DHX15, DHX9, DLG5, DYNC1H1, EIF4A3, EIF4G1, EPB41, EPB41L2, FAAP20, HCFC1, HNRNPK, HNRNPU, KEAP1, KIF4A, KNL1, MAP4, MATR3, MRE11, NDRG1, NUCKS1, NUMA1, NUP153, NUP88, POLDIP3, PPP4R3A, RAN, RUVBL1, SF1, SLC25A5, STRAP, SUMO2, TFIP11, TNRC6A, TPR, UBAP2L, YTHDF2, ZC3H11A

Column: mmc5.xlsx-Sheet2_BioID_1_5_KEGG_GOBP_GOCC-Unnamed_21
Genes (45): ADAR, BCLAF1, BRCA1, BRCA2, CKAP5, CSDE1, CSTPP1, CTTN, DDX46, DHX9, DYNC1H1, EIF4A3, EIF4B, EIF4G1, EIF4G3, ENTR1, HNRNPA2B1, HNRNPU, KDM3B, KEAP1, KIF4A, MAP4, NUMA1, NUP153, NUP88, POLDIP3, PSMC5, PUF60, RAN, RANGAP1, RBM11, RGPD3, RPL11, RPL18, RPL3, RPS6, SF1, SPAG5, TCOF1, TPR, TUBA1A, TUBB, UBB, VIM, WDR62

Column: mmc5.xlsx-Sheet2_BioID_1_5_KEGG_GOBP_GOCC-Unnamed_22
Genes (43): ADAR, AFDN, AGFG1, ALMS1, BRCA2, CEP170, CYLD, DCP1A, DDX20, DDX3X, DHX9, EIF4A3, EIF4G1, ENTR1, FLNA, GIGYF2, HAUS6, HNRNPA2B1, HNRNPU, MATR3, MRE11, NACA, NSFL1C, NUMA1, NUP153, NUP214, NUP88, PRKDC, PUF60, RAN, RBM11, RPL11, RPL14, RPS6, SF3B1, SMG7, STRAP, TASOR, TFIP11, TNRC6A, USP10, WASHC2C, WDR62

Column: mmc5.xlsx-Sheet2_BioID_1_5_KEGG_GOBP_GOCC-Unnamed_23
Genes (36): ADAR, BRCA1, BRCA2, CD2AP, CKAP5, CSDE1, CYLD, DDX3X, DDX46, DHX9, DICER1, DYNC1H1, EIF4A3, EIF4B, GIGYF2, HAUS6, HNRNPA2B1, HNRNPK, KIF4A, MKI67, NPM3, NUMA1, NUP153, NUP88, PCM1, PRPF3, RAN, RANGAP1, RPL11, STRAP, TFIP11, TNRC6A, TPR, TUBA1A, WASHC2C, ZC3H11A

Column: mmc5.xlsx-Sheet2_BioID_1_5_KEGG_GOBP_GOCC-Unnamed_24
Genes (33): ADAR, ADNP, BRCA2, CKAP5, DHX9, ECD, EIF4A3, EIF4G3, EXOSC10, FLNA, HNRNPK, HNRNPU, KNL1, KRT18, MAP4, MKI67, NDRG1, NUP153, NUP88, POLDIP3, PUF60, RAN, RPL11, RUVBL1, SPART, SQSTM1, STRAP, SUMO2, TASOR, WASHC2C, WDR62, YTHDF2, ZC3H11A

Column: mmc5.xlsx-Sheet2_BioID_1_5_KEGG_GOBP_GOCC-Unnamed_25
Genes (28): ALMS1, CEP170, CKAP5, DCP1A, DDX46, DICER1, ECD, EIF4A3, EIF4G1, EXOSC10, FLNA, GATAD2B, GIGYF2, HNRNPK, HNRNPM, HNRNPU, KEAP1, NPM3, NUCKS1, NUP88, RAN, RGPD3, RPS6, SF1, STAU1, TPR, TUBA1A, TUBB

Column: mmc5.xlsx-Sheet2_BioID_1_5_KEGG_GOBP_GOCC-Unnamed_26
Genes (28): ATXN2L, BCLAF1, CHD4, CSDE1, DDX20, DDX46, DHX9, EIF4B, EPB41, EXOSC10, FLNA, HNRNPK, HNRNPU, MRE11, NSFL1C, NUMA1, NUP88, PUF60, RAN, RANGAP1, RPL11, SF1, SLC25A5, STAU1, TPR, TUBA1A, YTHDF2, ZC3H11A

Column: mmc5.xlsx-Sheet2_BioID_1_5_KEGG_GOBP_GOCC-Unnamed_27
Genes (22): BCLAF1, BRCA1, DHX9, DICER1, EIF4A3, EPS15, GATAD2B, HNRNPU, KDM3B, KIF4A, NUP153, POLDIP3, PUF60, RBM11, RPS6, SF1, TASOR, TCOF1, TNRC6A, VIM, WDR62, YTHDF2

Column: mmc5.xlsx-Sheet2_BioID_1_5_KEGG_GOBP_GOCC-Unnamed_28
Genes (24): ALMS1, BCLAF1, BRCA2, CKAP5, CYLD, DDX3X, DYNC1H1, EIF4G1, ELF2, FANCG, GIGYF2, HNRNPK, HNRNPU, NPM3, RAN, RPL14, RPS6, SF3B1, SLC25A5, STAU1, TFIP11, USP10, VIM, YTHDF2

Column: mmc5.xlsx-Sheet2_BioID_1_5_KEGG_GOBP_GOCC-Unnamed_29
Genes (22): AHNAK, ALMS1, BCLAF1, CYLD, DCP1A, DHX15, EIF4A3, ENTR1, HDLBP, HNRNPU, NDRG1, NSFL1C, NUP88, RAN, RBBP4, RBM11, RBM26, RPS6, SQSTM1, STAU1, STRAP, VDAC2

Column: mmc5.xlsx-Sheet2_BioID_1_5_KEGG_GOBP_GOCC-Unnamed_30
Genes (19): ATXN2L, BRCA1, CD2AP, CSDE1, CSTPP1, DCP1A, DDX3X, DICER1, DLG5, ECD, EIF4G1, HAUS6, HNRNPU, KIF4A, KRT18, NSFL1C, RANBP3, TFIP11, TNRC6A

Column: mmc5.xlsx-Sheet2_BioID_1_5_KEGG_GOBP_GOCC-Unnamed_31
Genes (21): BRCA1, CIAPIN1, CKAP5, CTTN, DDX3X, DDX46, EIF4A3, EXOSC10, FANCA, HNRNPU, KIF4A, NUP214, NUP50, RBM11, RPL11, RPL14, RPS6, SMG7, STRAP, WASHC2C, YTHDF2

Column: mmc5.xlsx-Sheet2_BioID_1_5_KEGG_GOBP_GOCC-Unnamed_32
Genes (19): BCLAF1, BRCA2, CKAP5, CTTN, DDX3X, ECD, EIF4A3, FAAP20, HAUS6, HNRNPA2B1, HNRNPU, MAP4, NUMA1, RPL11, SMG7, SQSTM1, TFIP11, TUBA1A, VIM

Column: mmc5.xlsx-Sheet2_BioID_1_5_KEGG_GOBP_GOCC-Unnamed_33
Genes (16): CHD4, CSTPP1, DDX3X, DDX46, DICER1, EIF4A3, EIF4G1, JMJD1C, KRT18, NUP214, PUF60, RAN, RGPD3, TFIP11, WDR62, ZNF318

Column: mmc5.xlsx-Sheet2_BioID_1_5_KEGG_GOBP_GOCC-Unnamed_34
Genes (16): AGFG1, BCLAF1, BRCA2, CHD4, CKAP5, DCP1A, DDX46, GIGYF2, NUP88, POLDIP3, PUF60, RPL11, SQSTM1, TFIP11, TPR, YTHDF2

Column: mmc5.xlsx-Sheet2_BioID_1_5_KEGG_GOBP_GOCC-Unnamed_35
Genes (13): ADAR, BCLAF1, BRCA1, CSDE1, EPB41L2, EPS15L1, HAUS6, KEAP1, NSFL1C, NUP153, SUMO2, VIM, YTHDF2

Column: mmc5.xlsx-Sheet2_BioID_1_5_KEGG_GOBP_GOCC-Unnamed_36
Genes (13): BRCA1, CHD4, DCP1A, DDX46, DICER1, GATAD2B, HNRNPU, KRT18, MKI67, NUMA1, POLDIP3, RAN, SMG7

Column: mmc5.xlsx-Sheet2_BioID_1_5_KEGG_GOBP_GOCC-Unnamed_37
Genes (15): ATXN2L, BRCA1, CHERP, CKAP5, CSDE1, DCP1A, DDX20, DDX3X, DICER1, FLNA, KEAP1, PPP4R3A, RAN, RANGAP1, RPL18

Column: mmc5.xlsx-Sheet2_BioID_1_5_KEGG_GOBP_GOCC-Unnamed_38
Genes (14): ALMS1, BCLAF1, COPG2, CSDE1, EIF4A3, FLNA, HNRNPU, NUMA1, RAN, RBBP4, RBM26, TNRC6A, VIM, ZBTB33

Column: mmc5.xlsx-Sheet2_BioID_1_5_KEGG_GOBP_GOCC-Unnamed_39
Genes (11): ADNP, DDX3X, GIGYF2, HNRNPU, KIF4A, PPP4R3A, RPL18, SMG7, UBB, WASHC2C, WDR62

Column: mmc5.xlsx-Sheet2_BioID_1_5_KEGG_GOBP_GOCC-Unnamed_40
Genes (9): BRCA2, CYLD, DDX3X, EIF4A3, HNRNPU, RBBP4, RPL11, TUBA1A, UBAP2L

Column: mmc5.xlsx-Sheet2_BioID_1_5_KEGG_GOBP_GOCC-Unnamed_41
Genes (7): CYLD, EIF4A3, HNRNPK, RANGAP1, RPL11, RPS6, STEEP1

Column: mmc5.xlsx-Sheet2_BioID_1_5_KEGG_GOBP_GOCC-Unnamed_42
Genes (6): EIF4A3, EXOSC10, HAUS6, NDRG1, NUP153, POLDIP3

Column: mmc5.xlsx-Sheet2_BioID_1_5_KEGG_GOBP_GOCC-Unnamed_43
Genes (5): KRT18, NSFL1C, RAN, RANGAP1, SF1

Column: mmc5.xlsx-Sheet2_BioID_1_5_KEGG_GOBP_GOCC-Unnamed_44
Genes (5): BRCA1, FANCA, FANCG, NACA, NDRG1

Column: mmc5.xlsx-Sheet2_BioID_1_5_KEGG_GOBP_GOCC-Unnamed_45
Genes (5): CKAP5, EIF4G1, NUMA1, NUP88, SIN3B

Column: mmc5.xlsx-Sheet2_BioID_1_5_KEGG_GOBP_GOCC-Unnamed_46
Genes (5): BRCA2, CKAP5, TUBA1A, UBB, WDR62

Column: mmc5.xlsx-Sheet2_BioID_1_5_KEGG_GOBP_GOCC-Unnamed_47
Genes (5): ALMS1, CHD4, FANCA, GIGYF2, TUBA1A

Column: mmc5.xlsx-Sheet2_BioID_1_5_KEGG_GOBP_GOCC-Unnamed_50
Genes (5): BRCA1, DCP1A, RAN, TFIP11, ZC3H11A

Column: mmc5.xlsx-Sheet2_BioID_1_5_KEGG_GOBP_GOCC-Unnamed_51
Genes (5): CKAP5, PDLIM5, PPP4R3A, RGPD3, RPL11

Column: mmc5.xlsx-Sheet2_BioID_1_5_KEGG_GOBP_GOCC-Unnamed_52
Genes (5): AGFG1, ALMS1, CSDE1, EIF4A3, TUBA1A

Column: mmc5.xlsx-Sheet3_BioID_5_KEGG_GOBP_GOCC-matching_proteins_in_your_network_labels
Genes (29): BRIP1, CCAR2, CCT8, COIL, CRK, DCP1B, DVL2, EIF5, EPB41, EXOC4, FANCG, FANCM, GPATCH1, HNRNPA2B1, KIF5B, MRE11, NCOR1, PCM1, PIH1D1, PML, RANBP2, RPAP3, RTF2, SF3A1, TASOR, TEX2, TLN1, TPR, XRN1

Column: mmc5.xlsx-Sheet3_BioID_5_KEGG_GOBP_GOCC-Unnamed_7
Genes (40): AFDN, BRCA1, BRCA2, BRIP1, CCAR2, CCT8, CORO1B, CRK, DCP1B, EIF5, EPB41, EPB41L2, EPB41L3, EXOC4, FANCG, FANCM, FLNA, GEMIN5, HNRNPA2B1, KIF5B, MCM9, MRE11, NONO, NUP153, NUP214, PCM1, PIH1D1, PML, PRPF3, RANBP2, RANBP3, RANGAP1, RUVBL1, SF3A1, SF3B1, SMG7, TASOR, TPR, WDR70, XRN1

Column: mmc5.xlsx-Sheet3_BioID_5_KEGG_GOBP_GOCC-Unnamed_8
Genes (46): ANKRD17, BCLAF1, BRCA2, BRIP1, CCAR2, CCT8, CD2AP, CEP97, COIL, DCP1B, DDX46, DNMBP, EPB41, EPB41L2, FANCA, FANCG, FLNA, GEMIN5, HAUS6, HCFC1, HNRNPA2B1, KDM3B, KIF4A, KIF5B, KNL1, MCM9, MRE11, NONO, NUCKS1, NUMA1, NUP153, NUP214, PCM1, PML, PRPF3, RANBP2, RANBP3, RANGAP1, RPL18A, RUVBL1, SCML2, SF3B1, SMG7, SQSTM1, TMPO, TPR

Column: mmc5.xlsx-Sheet3_BioID_5_KEGG_GOBP_GOCC-Unnamed_9
Genes (47): BCLAF1, BRCA1, BRCA2, BRIP1, CCAR2, CCT8, CD2AP, CEP170, CEP97, CTTN, DCP1A, DCP1B, DDX20, DDX46, DVL3, EIF4G1, EPB41L2, FAAP20, FANCG, FANCM, GATAD2B, GEMIN5, HNRNPA2B1, KIF4A, KNL1, KRT18, MCM9, MRE11, NCOR1, NONO, NUCKS1, NUMA1, NUP214, PCM1, PIH1D1, PML, RUVBL1, SF3B1, SMG7, SQSTM1, SUMO2, TASOR, TNRC6A, TPR, VCPIP1, XRN1, ZNF318

Column: mmc5.xlsx-Sheet3_BioID_5_KEGG_GOBP_GOCC-Unnamed_10
Genes (51): AFDN, ANKRD17, BRCA1, BRCA2, CEP97, CKAP5, CORO1B, CSDE1, CTTN, DCP1A, DCP1B, DDX20, DVL3, ENTR1, EPB41, FANCA, FANCM, FLNA, GCN1, GEMIN5, GIGYF2, HAUS6, HCFC1, HNRNPA2B1, KEAP1, KIF4A, MCM9, MKI67, MRE11, NONO, NSFL1C, NUCKS1, NUMA1, NUP153, NUP214, PCM1, PML, PRPF3, PUF60, RANBP2, RGPD3, RUVBL1, SIN3B, SMG7, SQSTM1, TASOR, TFIP11, TNRC6A, TPR, VCPIP1, ZC3H11A

Column: mmc5.xlsx-Sheet3_BioID_5_KEGG_GOBP_GOCC-Unnamed_11
Genes (45): BCLAF1, BRCA1, BRCA2, CCAR2, CD2AP, CHD4, CHERP, CKAP5, CSDE1, CYLD, DCP1B, DDX20, DDX46, DVL3, ENTR1, EPB41L3, FAAP20, FANCA, FLNA, GATAD2B, GCN1, GEMIN5, GIGYF2, HNRNPA2B1, JMJD1C, KIF4A, KIF5B, KNL1, MRE11, NCOR1, NUMA1, PCM1, PRPF3, RANGAP1, RGPD3, RUVBL1, SAP30BP, SF3B1, SMG7, TASOR, TFIP11, TPR, UBAP2L, ZC3H11A, ZNF281

Column: mmc5.xlsx-Sheet3_BioID_5_KEGG_GOBP_GOCC-Unnamed_12
Genes (37): ANKRD17, BCLAF1, BRCA1, BRCA2, CCAR2, CD2AP, CEP170, CEP97, CHD4, CKAP5, CTTN, DDX46, DVL3, EIF4G1, ENTR1, EPB41, FLNA, GEMIN5, GIGYF2, HNRNPA2B1, MCM9, MRE11, NONO, NUCKS1, NUMA1, NUP153, NUP214, PRPF3, RANBP3, RANGAP1, RBM11, RUVBL1, SMG7, SQSTM1, TASOR, TPR, VCPIP1

Column: mmc5.xlsx-Sheet3_BioID_5_KEGG_GOBP_GOCC-Unnamed_13
Genes (35): ANKRD17, BCLAF1, BRCA2, CCAR2, CEP170, CORO1B, CUX1, CYLD, DCP1A, DDX20, EPB41, FANCA, FLNA, GIGYF2, HAUS6, HCFC1, KIF4A, MRE11, NUCKS1, NUMA1, NUP153, NUP214, PCM1, PRPF3, RANBP2, RGPD3, RUVBL1, SF3B1, SUMO2, TASOR, TFIP11, TNRC6A, TPR, UBB, ZC3H11A

Column: mmc5.xlsx-Sheet3_BioID_5_KEGG_GOBP_GOCC-Unnamed_14
Genes (36): BRCA1, BRCA2, CCAR2, CD2AP, CSDE1, CTTN, CYLD, DDX20, DDX46, DLG5, ECD, EIF4G1, ENTR1, EPB41L2, FANCG, FLNA, GEMIN5, GIGYF2, HAUS6, HNRNPA2B1, KNL1, MCM9, MKI67, MRE11, NUCKS1, NUMA1, NUP153, NUP214, PRPF3, RANGAP1, SF3B1, TFIP11, TPR, UBB, WWOX, ZC3H11A

Column: mmc5.xlsx-Sheet3_BioID_5_KEGG_GOBP_GOCC-Unnamed_15
Genes (29): BCLAF1, BRCA1, BRCA2, CD2AP, CKAP5, CSTPP1, CYLD, DDX20, DDX46, DVL3, EIF4G1, FLNA, HCFC1, HNRNPA2B1, KIF4A, KNL1, KRT18, NUCKS1, NUMA1, NUP153, RUVBL1, SF3B1, SMG7, TASOR, TNRC6A, TPR, UBB, WASHC2C, ZC3H11A

Column: mmc5.xlsx-Sheet3_BioID_5_KEGG_GOBP_GOCC-Unnamed_16
Genes (29): ADNP, BCLAF1, BRCA1, BRCA2, CEP170, CHD4, CKAP5, DDX20, ENTR1, EPB41, FANCA, FANCG, GIGYF2, HAUS6, HNRNPA2B1, KEAP1, MRE11, NUMA1, NUP153, PPP4R3A, PRPF3, PUF60, RANGAP1, RBM11, RGPD3, RUVBL1, SQSTM1, TFIP11, TPR

Column: mmc5.xlsx-Sheet3_BioID_5_KEGG_GOBP_GOCC-Unnamed_17
Genes (27): ALMS1, BRCA1, BRCA2, CKAP5, CUX1, DCP1A, DDX20, DDX46, EIF4G1, FAAP20, FLNA, GIGYF2, HAUS6, HNRNPA2B1, MRE11, NSFL1C, NUMA1, PCM1, RANGAP1, RBM11, RGPD3, RUVBL1, TFIP11, TNRC6A, TPR, WASHC2C, ZC3H11A

Column: mmc5.xlsx-Sheet3_BioID_5_KEGG_GOBP_GOCC-Unnamed_18
Genes (23): AFDN, ALMS1, BRCA1, CSDE1, CYLD, DDX46, DLG5, ECD, FANCA, GIGYF2, KDM3B, KIF4A, KNL1, KRT18, MRE11, NUP153, PUF60, RANGAP1, RBM11, SPART, TFIP11, TPR, WASHC2C

Column: mmc5.xlsx-Sheet3_BioID_5_KEGG_GOBP_GOCC-Unnamed_19
Genes (18): BRCA1, BRCA2, CKAP5, CYLD, DDX46, ECD, EIF4G1, EPB41, FAAP20, FLNA, KDM3B, KEAP1, KIF4A, MKI67, NSFL1C, NUP153, SF3B1, TFIP11

Column: mmc5.xlsx-Sheet3_BioID_5_KEGG_GOBP_GOCC-Unnamed_20
Genes (18): ADNP, BRCA1, CHD4, CTTN, DCP1A, DDX46, ECD, EIF4G1, GATAD2B, HAUS6, KNL1, NSFL1C, NUMA1, PUF60, SF3B1, SMG7, TASOR, TFIP11

Column: mmc5.xlsx-Sheet3_BioID_5_KEGG_GOBP_GOCC-Unnamed_21
Genes (17): ALMS1, BCLAF1, BRCA1, CKAP5, CSTPP1, CYLD, DDX20, DDX46, DLG5, ENTR1, FANCA, GIGYF2, HNRNPA2B1, PUF60, RANBP3, SMG7, WASHC2C

Column: mmc5.xlsx-Sheet3_BioID_5_KEGG_GOBP_GOCC-Unnamed_22
Genes (13): ALMS1, BCLAF1, BRCA1, BRCA2, CD2AP, CTTN, HNRNPA2B1, NSFL1C, NUMA1, RBM26, SMG7, SQSTM1, TASOR

Column: mmc5.xlsx-Sheet3_BioID_5_KEGG_GOBP_GOCC-Unnamed_23
Genes (11): AHNAK, ANKRD17, BRCA1, CHD4, CHERP, GIGYF2, HAUS6, NUP214, PPP4R3A, PUF60, RBM11

Column: mmc5.xlsx-Sheet3_BioID_5_KEGG_GOBP_GOCC-Unnamed_24
Genes (11): BCLAF1, CKAP5, CUX1, DCP1A, FAAP20, KRT18, NSFL1C, NUMA1, RBM26, TPR, ZNF318

Column: mmc5.xlsx-Sheet3_BioID_5_KEGG_GOBP_GOCC-Unnamed_25
Genes (10): BRCA1, CHD4, CSDE1, DCP1A, EIF4G1, GATAD2B, KEAP1, NUCKS1, TFIP11, TPR

Column: mmc5.xlsx-Sheet3_BioID_5_KEGG_GOBP_GOCC-Unnamed_26
Genes (8): CKAP5, CSDE1, DDX20, EPB41L2, NUMA1, PPP4R3A, SUMO2, TPR

Column: mmc5.xlsx-Sheet3_BioID_5_KEGG_GOBP_GOCC-Unnamed_27
Genes (8): ALMS1, CYLD, DDX46, FLNA, MKI67, RBM26, UBB, WASHC2C

Column: mmc5.xlsx-Sheet3_BioID_5_KEGG_GOBP_GOCC-Unnamed_28
Genes (5): ADNP, BRCA1, FLNA, GATAD2B, RANGAP1

Column: mmc5.xlsx-Sheet3_BioID_5_KEGG_GOBP_GOCC-Unnamed_29
Genes (5): ADNP, BCLAF1, FANCG, KIF4A, NSFL1C

Column: mmc5.xlsx-Sheet3_BioID_5_KEGG_GOBP_GOCC-Unnamed_30
Genes (5): BRCA1, BRCA2, KIF4A, PPP4R3A, SIN3B
